Gene lists read by software from the paper's tables and supplementary files (Rummagene). Names were converted to human gene symbols, whatever the organism studied; row order is not kept.

Genes (8): BLM, FANCC, NBN, NF1, PTPN11, RB1, SUFU, TP53
Column: 10689_2025_Article_489.nxml-Table_2-Gene

Genes (5): ATM, BLM, NBN, NF1, PTPN11
Column: 10689_2025_Article_489.nxml-Table_3-Gene_1

Genes (6): BRCA2, CHEK2, MUTYH, RBM8A, RECQL4, TNFRSF13B
Column: 10689_2025_Article_489.nxml-Table_3-Gene_2

Genes (16): ABCB7, ABCG5, ABCG8, ABRAXAS1, ACD, ACTN1, ADA, ADA2, ADAMTS13, AIP, AK1, AKT1, ALAS2, ALDOA, ALK, ANK1
Column: 10689_2025_489_MOESM1_ESM.pdf-1-GENE

Genes (27): AP2S1, AP3B1, ARPC1B, AXIN2, BAP1, BARD1, BCOR, BLM, BLOC1S3, BLOC1S6, BMPR1A, BPGM, BRCA1, BRCA2, BRIP1, BUB1B, CARD11, CARMIL2, CASP8, CASR, CBL, CD19, CD27, CD40, CD40LG, CD81, CDIN1
Column: 10689_2025_489_MOESM1_ESM.pdf-2-ANO6

Genes (24): CDC42, CDC73, CDH1, CDK4, CDKN1B, CDKN1C, CEBPA, CEBPE, CHEK2, CLPB, COL4A1, CPA1, CSF3R, CTC1, CTLA4, CTNNA1, CTPS1, CTR9, CTRC, CXCR4, CYCS, DDX41, DIAPH1, DKC1
Column: 10689_2025_489_MOESM1_ESM.pdf-3-CDAN1

Genes (21): DOCK8, DTNBP1, EGFR, ELANE, EPB41, EPB42, EPOR, ERCC4, ERCC6L2, ETV6, EXT1, EXT2, FADD, FANCA, FANCB, FANCC, FANCE, FANCF, FANCG, FANCI, FANCM
Column: 10689_2025_489_MOESM1_ESM.pdf-4-DNAJC21

Genes (23): FASLG, FCHO1, FERMT3, FLCN, FLI1, G6PC1, G6PC3, G6PD, GALNT12, GATA1, GATA2, GCLC, GEN1, GNA11, GP6, GP9, GPI, GSS, HAX1, HK1, HOXB13, HPS1, HPS3
Column: 10689_2025_489_MOESM1_ESM.pdf-5-FAS

Genes (25): HPS5, HPS6, HRAS, HTRA2, IKZF1, IL2RA, IL2RB, ITGA2B, ITGB3, ITK, JAGN1, JAK2, KCNN4, KIF23, KIT, KLF1, KRAS, LPIN2, LYST, LZTR1, MAGT1, MC1R, MCM4, MECOM, MITF
Column: 10689_2025_489_MOESM1_ESM.pdf-6-HPS4

Genes (23): MPL, MRE11, MUTYH, MYH9, MYSM1, NBN, NF2, NHP2, NOP10, NT5C3A, NTHL1, P2RY12, PALB2, PALLD, PARN, PDGFRA, PFKM, PGK1, PIK3CA, PIK3CD, PIK3R1, PKLR, PLA2G4A
Column: 10689_2025_489_MOESM1_ESM.pdf-7-MLH1

Genes (23): POLE, POT1, PRKAR1A, PRKCD, PTCH1, PTCH2, PTPN11, RAB27A, RAC2, RAD50, RAD51C, RAD51D, RASGRP1, RASGRP2, RBM8A, REST, RET, RHAG, RHOH, RINT1, RNF43, RPL11, RPL15
Column: 10689_2025_489_MOESM1_ESM.pdf-8-PMS2

Genes (28): RPL26, RPL35A, RPL5, RPS10, RPS19, RPS20, RPS24, RPS26, RPS29, RPS7, RTEL1, RUNX1, SAMD9, SAMD9L, SDHAF2, SDHB, SDHD, SEC23B, SH2D1A, SLC2A1, SLC37A4, SLC4A1, SLX4, SMAD4, SMARCA4, SMARCB1, SMARCD2, SMARCE1
Column: 10689_2025_489_MOESM1_ESM.pdf-9-RPL19

Genes (27): SPRED1, SPTA1, SPTB, SRP54, SRP72, STAT3, STIM1, STK11, STK4, STN1, STXBP2, SUFU, TBXA2R, TCN2, TERT, THPO, TIMM50, TINF2, TMEM127, TNFRSF13B, TP53, TPI1, TPP2, TSC2, TUBB1, UBE2T, USB1
Column: 10689_2025_489_MOESM1_ESM.pdf-10-SPINK1

Genes (9): VIPAS39, VPS13B, VPS33B, VPS45, WAS, WIPF1, WRAP53, WT1, XIAP
Column: 10689_2025_489_MOESM1_ESM.pdf-11-VHL

Genes (5): ATM, CHEK2, ERCC6L, RBM8A, RECQL4
Column: 10689_2025_489_MOESM1_ESM.pdf-77-TNFRSF

Paper: PMC12334452
